Paper: PMC9164029
Gene lists read by software from the paper's tables and supplementary files (Rummagene). Names were converted to human gene symbols, whatever the organism studied; row order is not kept.

Column: cimb-44-00095.nxml--Gene
Caption: some transcription factors that do not lead to free groups. This is shown in **Table 5**  Group structure of motifs for some transcription factors that are not leading to free groups. The card seq for π1 is [1,4,1,2,4,2,1,7,2,2,4,2,2,8,1,2,7,2,3,⋯]; for π1′ it is [1,1,1,2,1,3,3,1,2,2,1,1,9,2,14,2,1,⋯]. The card seq for π2 is already in Figure 3 as [1,3,10,51,164,1365,9422,81594,721305,⋯]. The card seq for π3 is [1,7,14,89,264,1987,11086,93086,⋯]; for π3′, it is [1,7,50,867,15906,570528,⋯]; for π3′′, it is [1,7,50,739,15234,548439,⋯]; for π3(3), it is [1,7,41,668,14969,550675]. The card seq for π4 is [15,82,1583,30242⋯]. The index i in πi refers to the rank of the group under examination. The three sections are for motifs on 2, 3 and 4 letters, respectivelyNKX6-2HoxA1, HoxA2POU6F1, VaxRUNX1EHFPOU6F1PITX2ELK4OTX2, Dmbx1PitX1, PitX2, PitX3, OTX1N-boxp53GZF1NF-kappa-BSTAT1.STAT4FOSL1::JunUSF2PAX1STAT2FOSMAFA, MAFF,MAFKCREBSMAD3, SMAD5
Genes (14): GZF1 STAT1 CREB1 POU6F1 ELK4 USF2 PAX1 PITX2 RUNX1 STAT2 EHF NKX6-2 STAT4 FOS
